Paper: PMC11761488
Source: Rummagene, which extracts columns of genes from supplementary tables. Genes are given as human symbols even where the study used another organism, and not in the table's order.

Column: media-1.pdf-10-Marker
Genes (10): KLRK1 CTLA4 ITGAE LAG3 CD69 CD44 CCR7 TNFRSF9 KLRG1 CD38

Column: media-1.pdf-11-Tiel-like_cluster_top_30_genes
Genes (28): GNPTAB IL2RB CEBPD MX1 EIF2AK2 IFI6 CLIC3 HIPK2 GNLY IFI44L KLRC3 KLRF1 PRF1 FCER1G XAF1 EPSTI1 KLRD1 CTSD IFIT1 FCGR3A IFITM1 TYROBP SAMD9L CD300A MX2 SH2D1B OAS1 HERC5

Column: media-1.pdf-11-C1_cluster_top_30_genes
Genes (30): CLSPN UBE2T NME1 TPX2 NUSAP1 GTSE1 FABP5 RBBP8 CENPU KNL1 CDT1 COPRS HMMR TYMS CHEK1 MTHFD2 CTNNAL1 FAM111B CENPW TNFRSF9 ASPM RRM2 UBE2C BIRC5 TOP2A LTB H2AC16 HLA-DRB5 SPC25 ID3
